Paper: PMC11871424
Source: Rummagene, which extracts columns of genes from supplementary tables. Genes are given as human symbols even where the study used another organism, and not in the table's order.

Column: CAM4-14-e70736-s001.xlsx-Sheet1-Unnamed_1
Genes (6): BCR ETV6 KMT2A MEF2D P2RY8 TCF3

Column: CAM4-14-e70736-s001.xlsx-Sheet1-Unnamed_2
Genes (13): ABL1 AFF1 BCL9 CRLF2 DAZAP1 DUX4 HLF HNRNPUL1 MLLT1 MLLT10 MLLT3 PBX1 RUNX1
